Paper: PMC12750866
Gene lists read by software from the paper's tables and supplementary files (Rummagene). Names were converted to human gene symbols, whatever the organism studied; row order is not kept.

Column: 12885_2025_Article_14967.nxml-Table_2-Gene
Genes (24): ACTB ACTG1 AKNA ARPC1B CD37 CD74 DDX17 LAPTM5 MKNK2 NACA NCOA6 NUMA1 PTPRC RACK1 RPL10 RPLP0 RPS2 RPS3 RPS5 RRBP1 RREB1 SOD2 SPECC1 TACC3

Column: 12885_2025_14967_MOESM7_ESM.xlsx-Sheet1-Unnamed_1
Genes (24): ACTB ACTG1 AKNA ARPC1B CD37 CD74 DDX17 LAPTM5 MKNK2 NACA NCOA6 NUMA1 PTPRC RACK1 RPL10 RPLP0 RPS2 RPS3 RPS5 RRBP1 RREB1 SPECC1 TACC3 WNK1

Column: 12885_2025_14967_MOESM7_ESM.xlsx-Sheet1-Unnamed_2
Genes (25): ACTB ACTG1 AKNA ARPC1B CD37 CD74 DDX17 LAPTM5 MKNK2 NACA NCOA6 NUMA1 PTPRC RACK1 RPL10 RPLP0 RPS2 RPS3 RPS5 RRBP1 RREB1 SOD2 SPECC1 TACC3 WNK1

Column: 12885_2025_14967_MOESM8_ESM.xlsx-Sheet1-Unnamed_1; 12885_2025_14967_MOESM8_ESM.xlsx-Sheet1-Unnamed_2
Genes (6): ACTB ACTG1 AKNA CD74 RACK1 RPLP0
